Paper: PMC5341823
Gene lists read by software from the paper's tables and supplementary files (Rummagene). Names were converted to human gene symbols, whatever the organism studied; row order is not kept.

Column: oncotarget-07-66595-s003.docx-0-DM_CROM
Caption: with EGFR wild type tumor tissue (cases L29 and L33; Tables 2 and 3; **Supplementary Table 2**)
Genes (15): RPL23 RPL24 RPL26 RPL27 RPL28 RPL29 RPL32 RPL34 RPL35 RPL36 RPL37 RPL38 RPL39 RPL41 UBA52

Column: oncotarget-07-66595.nxml--Unnamed_0
Caption: two EGFR mutations in patients with EGFR wild type tumor tissue (cases L29 and L**3**)  Mutations revealed by NGS in EGFR wild type NSCLC patientsL24L25L27L28L29L31L32L33L34L37L38L41L42
Genes (9): RPL24 RPL27 RPL28 RPL29 RPL32 RPL34 RPL37 RPL38 RPL41

Column: oncotarget-07-66595-s004.docx-0-ID
Caption: with metastatic CRC confirmed the RAS mutational status previously assessed with routine diagnostic techniques (**Supplementary Table 3**)
Genes (19): BBS9 C12orf57 C2 C3 C4A C5 C6 C7 C9 CD82 CKLF MIEN1 NUCLEOLIN PLAC8 POLR3F POLR3G POLR3H SUPT20H TBL1XR1
